Paper: PMC7192849 (part 1 of 2)
Gene lists read by software from the paper's tables and supplementary files (Rummagene). Names were converted to human gene symbols, whatever the organism studied; row order is not kept.

Column: 41380_2019_370_MOESM3_ESM.xlsx-Prioritization_CFG-UCSC_GENES
Caption: and Pearson R (one-tail) was calculated between Life Stress VAS scores and marker levels (**Supplementary Information- Complete Datasets and Analyses**)  Supplementary Information- Complete Data and Analyses
Genes (1270): ST18, GPATCH2L, TNFAIP8, RUBCN, MBP, UBE2D1, ATP5PB, STAT3, HHAT, NEDD4L, RAVER1, FBXW7, ZBED8L, MAML2, ZNRF2, FNBP1L, CNGA3, CIMIP4, LUC7L3, SORBS2, CA12, CCM2, NDUFAF7, EXOC6B, DRC2, SPIDR, TTC39B, SMAD3, ANKRD42, SERINC5, PUM1, CARNMT1, BICD1, C1QTNF3, TTC39C, LAMA4, AHNAK, STAU2, FOXO3, BUB1, HERC1, TMEM156, NSUN4, BBX, KLF8, GATA6, HDAC3, KIAA1217, ELL, DHRS1, PPIL2, ACYP2, NAA38, PSPC1, SETD5, RASA1, NFIC, NR3C1, TMEM131L, UBAC2, HEATR5A, PAN3, ZNF736, OXR1, MRPL53, PANK2, AIFM1, RMND5A, CFAP77, OBI1, DNPEP, CREB1, SLC71A2, KCNB2, STAG1, PELI1, SEC14L1, ARHGAP21, UBE2E2, FTO, CYB5R5, PLCB1, NAIP, OXNAD1, METTL15, TRIM52, GGT7, RABGAP1, HRK, HBP1, VWA8, MCTP2, DDAH1, BNC2, MEF2B, MACROD2, BACH2, GLUD1, CAMKMT, PHF20L1, SGMS1, CASD1, CDH8, ALMS1, MSRA, ASIP, WDR7, LDLRAD3, CC2D1B, P2RX1, PTBP2, CDCA2, CCAR1, TRPV1, SNRPN, CALM1, SPPL3, DTNA, HCAR1, ZSCAN2, PTK2, CDC42SE2, MSH3, ANKRD6, PARVA, APCDD1, DNAAF5, DNAJA4, UBL3, ARB2A, MTMR3, CCDC7, ZNF429, CBFA2T3, KLHL42, AP1S2, HFE, ITSN2, JKAMP, STS, TBC1D22A, PPP3CA, PTPN2, CCT5, SMIM7, CNIH3, TRIP11, TMEM165, CUL1, HEXD, IST1, ZBTB10, D2HGDH, TGFBR1, FAT1, TNIK, ANKRD11, DHX9, PTPRN2, NDUFA10, PLEKHA5, ACOT13, NPIPA8, AP1G1, SKI, PCGF3, SREK1, GNG2, ACSS3, ZEB2, RHBDL2, KCNIP4, SMARCA4, CNOT1, GNB5, BCL9, CLYBL, ZNF83, EFCAB11, NOX1, GLB1, ANKRD28, FLI1, TARS3, PABIR3, EPAS1, ARPC5L, EGFR, RPAP2, SLC8A3, NCOA2, PRSS23, SEC22B, ATXN7L1, ETS2, IFT122, MAST2, AHR, EHD1, PDE3B, PTPRM, HDAC4, PPFIBP2, BICC1, ETFRF1, CCNH, SRGAP2B, MRPS28, DHX29, SALL1, CCDC171, MAX, RBPMS, MINDY4, GFPT2, NPTN, NDEL1, PKP4, HIBADH, KPNA3, TRIM33, SRP54, PNPLA2, ACVR2A, SEMA4D, CNOT2, TMEM248, PLAC8, POU2F2, ZER1, STK10, STX3, CD36, PTGS1, HNRNPD, KCNMA1, UNC50, STRBP, MTUS2, CA8, BIRC6, TLE1, UBASH3B, PTP4A2, TRIM44, SATB1, HMGB1, PSG1, PIN4, KIZ, NELFA, ZNF655, PTCH1, BCL2, URGCP, NUMB, DCAF8, SERPING1, RSU1, NACC1, KLC1, APP, H3-3A, SMARCC1, EDEM2, SLIT3, IRS2, RYR3, MDM4, CFAP298, KAZN, DCUN1D4, ST3GAL3, SIPA1L1, SLC38A12, QKI, NPIPB7, KLC3, OSBPL11, PDE4DIP, ANKMY2, SNX24, ZCCHC7, ARID5B, HACD1, SPTB, GMDS, NLK, NLGN4X, MAP4K4, PDZK1, ASB3, DENND4A, HLCS, GYPC, ITGAV, LZIC, OSBP2, PRKCZ, STOM, CDPF1, GLS, TP53BP2, KDM4C, PDE10A, ARHGAP26, PAQR3, MOV10, FAM184B, ZFAND6, CEP63, RFX3, ITSN1, UBN2, NETO2, SEMA4F, ENTPD1, KANSL1, EDIL3, SLC6A6, DIPK1C, ZNF423, PTPN11, TCP11L1, ASH1L, PDGFRA, ITFG2, BPGM, RBCK1, PAM16, THSD4, COL4A5, ETV1, BCLAF1, PRP4K, ZNF337, CAPZB, ALPK2, GPI, ACHE, PDSS2, PTCHD4, NOPCHAP1, OSBPL1A, N4BP1, SPECC1, DLGAP1, MED21, FMNL2, ZNF776, AKAP8, PTBP3, SMIM10L2A, HNRNPLL, HELB, RAB22A, UBE3C, ALG13, CORO1C, WAPL, GTF2I, AGAP1, DPYSL2, COPG2, MYCBP, FHIP2B, SMAD1, IGFBP7, MSH5, ROBO2, FLRT2, SULF1, KLHL28, TK2, PRRC2C, ZFP91, TENM4, PRKG1, FGF14, REV1, UXS1, CELF4, ARHGAP24, LDLRAD4, CAPZA1, PALS1, CD69, CDK17, RAB14, AZIN1, ARHGAP25, LURAP1L, RORA, POLR3C, IL12RB2, DKK3, FNDC3B, UBR5, INCENP, DACH1, SYNE2, IL4R, IARS1, LRPPRC, ERC1, ADAMTS2, TFCP2, FYN, ZNHIT6, CAAP1, FNIP2, E2F5, MED6, GBF1, IL17RB, CTNNA2, ZNF277, PRB4, ZNF814, ATP1B3, GPR137B, CFAP410, RHOA, RNF39, IKZF2, PIP4K2A, EPB41L2, ANGPT1, CUL3, MIDEAS, BRD1, ZC3H18, MMP11, DNAJC11, BRD10, GCNT1, RBM28, FMO1, NUP153, MAP4, MEF2C, MAML3, DRG1, SOS1, SLC18B1, ITPR2, WDFY1, CASZ1, SLC22A16, TPTE, MTMR2, AFF3, GPCPD1, ARHGAP6, NRF1, GALNT17, AMN1, DROSHA, DDC, DDOST, NAALADL2, THOC3, ZNF148, ZNF514, TAF5L, SLC22A4, USP6NL, TSGA10, BPTF, ZNF506, FAT3, TMEM64, IPCEF1, NR6A1, FAM222B, NEDD9, KCTD7, NFIB, KDM4B, SSU72, QDPR, MEF2A, EPC1, SYNPO2, GRIP1, CMTM7, ZC2HC1A, PATJ, GLIS3, CATSPERB, RCL1, TRNT1, THRAP3, CSNK1A1, DERA, COL14A1, ADAM19, NBPF8, ACTL6B, TRIM3, MTHFD2L, BTBD9, FAM107B, NCBP1, PHACTR3, MAML1, TAB2, ADGRG6, ASB4, RCC2, TM2D1, PKNOX1, JARID2, ADD3, LRP4, ANKRD18A, ASAP2, CRLS1, FSAF1, PDCL, ANKRD17, MRPS24, FDFT1, COMMD1, SLC35F1, EPHB2, CHFR, CSPP1, ANKRD12, FRAS1, SLC1A3, ZRSR2, NCBP3, CDS2, MTERF1, RAB5A, NAMPT, OIP5, EYA3, PDXDC1, KCNAB1, OSGEP, ATXN1, PDE8A, DCDC2, SMYD3, MTCL1, HNRNPL, USP9X, UBP1, BMP2K, PPP4R2, SARNP, DHX35, SMURF2, NMD3, SLC25A37, NTRK3, TCF4, MRTFB, CEP192, SLCO4C1, PSEN1, STIM1, GNG7, NIPSNAP2, LARS1, C5orf58, BRWD1, ZNF354A, CYREN, TJP1, KHDRBS1, SH3D19, LIN52, RABEP1, METAP2, IMPDH2, IL20RA, STXBP3, ACOX1, HLA-DQA1, OGFOD1, RNF149, TENM2, HERPUD2, AMOTL1, COL8A1, ITPR1, FBXO22, SETBP1, RCAN1, PPP3R1, DYRK1A, LRMDA, RERE, MAP3K5, FAM241A, TBC1D14, FUBP1, STRN3, MRTFA, MPRIP, SLC2A14, EEA1, GAREM1, TIMM23B, MYH9, N4BP2L2, ACBD4, CAMTA1, PECR, MAPKAP1, ARFGEF1, ZMYM5, TNKS, ERBIN, VIRMA, RBM47, DOCK9, WDR54, SNTB2, CDK13, ZNF592, ZNF726, PLXNA2, MICAL2, NBPF9, KATNAL1, BDH1, C3orf38, TMEM45B, ST3GAL5, MDK, TYW1, NUP155, SFXN1, TIMM10B, MTR, ARHGAP35, TXLNB, ATP11A, PUM2, RASGEF1B, FNBP1, KCMF1, MSI2, ATF7, CCND2, AKAP12, FTL, ZNF703, RNF146, FGF13, GGPS1, MARCHF6, MYO19, IMMP2L, USP33, NUB1, RYBP, SMCHD1, FBXW4, RANBP9, BCL6, FRMD4A, POLR1A, BRD4, SAMD3, CALM2, SMURF1, BLOC1S5, SPON2, RAB6A, ATRX, RIT2, PTPRA, NT5C2, INSM1, MARF1, ORC5, TAFA2, RELN, KMT2C, DGCR2, MAGED4, SLC18A2, ZNF614, GPC3, DHRS3, B4GALT6, MTSS1, ZGRF1, ITGB6, TUBA1B, NECTIN2, SMOX, METTL14, ZNF263, FOXK2, TLE5, GIT2, PATL2, ATM, FAM117B, TBL1Y, ANKRD45, IREB2, E2F3, TAL1, DDX6, FIGN, EIF4ENIF1, PLEC, LPP, ZFPM2, TAOK3, ASGR2, C1orf56, HIPK2, H2AC25, CLASP1, DLEU7, CLEC16A, CSGALNACT1, SARAF, XRN1, ZNF609, CHODL, RNF144A, IKZF1, RAP1B, FAM193A, IQSEC1, PRKAG2, INTS7, API5, CYP3A7, ARHGAP8, IL1RAP, DENND5B, NKX2-1, PRKD3, EIF5A, SNTG2, TFDP1, BCL2L1, PDE4D, PGS1, LRCH1, SUN2, GPC5, TNRC6B, RPUSD4, RAB18, RBMS1, CELF2, CHKB, CYP3A5, BABAM2, FABP5, TENT2, PCYT1A, NRG1, GOLM2, IRF2, OPCML, GNAS, TGFBR3, NUDCD3, RBMS3, UNC13B, CD55, MYO9B, MACF1, PIKFYVE, PIP5K1B, DCAF6, NAA50, CAB39L, PEMT, ZMYND8, MXD1, PPP1R12B, WWP2, MED12L, TPD52, KANK1, PLAGL1, NR3C2, ZNF37A, LARP4B, SPECC1L, MBD3, LBR, ATXN2, RBM6, ATP8B1, CAT, ACSL5, SH3GLB2, INPP4B, TULP4, SPG7, CYP20A1, AMPD3, TJP2, SHPRH, CADPS, MT1F, RNF13, TCF7L2, SUMF1, NRP1, MRPL23, ACTR3C, ZNF846, RBM15, BCAS1, UBE2D3, MDP1, TENT4A, SLC2A9, TP53, TRIM11, STRN, TMCC1, CRADD, TMEM87B, SLC39A11, EMB, UBA6, FOXP1, TJP3, SLC25A51, MAP3K2, NFYC, VPS13D, MECP2, PRKRA, DPH6, PHACTR4, CBX1, GLI2, LHFPL6, TUBGCP2, OTUD7B, FOXO1, KLF10, NCK2, ZNF775, ZNF426, ZSWIM6, MSRB3, ADAM10, CEPT1, HK2, ZHX2, USP36, SSH2, IGF1R, CMC1, HIPK3, ERCC5, ARSG, TAF6L, SBSPON, TACC1, SRGAP3, TTC19, ATP8B2, MLLT10, MAEA, ELP6, ZMYND11, EIF2AK4, GAS1, UBE2J1, METTL1, ZNF638, FBRS, ETNK1, KCNJ6, MMD2, USO1, PBX1, USP31, MSS51, AFF1, SEC31A, DYM, FOXN3, CHST11, ACTR1B, PAX3, STK35, MCCC2, GRIPAP1, CCDC92, XKR6, PCNX4, CCDC126, NCAM1, TRPS1, STC1, GCNT2, MUC3A, CSTPP1, CCDC14, GAB1, SEMA6A, PDHX, PLXDC2, CDCA7L, PAPSS2, REST, SEZ6L, KMT5B, DPP4, ACVR1, PRPF40A, CYRIB, NCKAP5, RFC5, ZFAND3, TEAD2, NRG3, LYN, DNAJC7, BLOC1S3, RALGAPA1, ACP3, DNAJC21, MAD1L1, CAMK2D, FKBP15, LPXN, MBNL1, UPF2, SENP6, FAM120B, MATR3, VRK2, SNX1, IMPG1, ACOT9, GATAD2B, ABI1, SOX6, HS3ST3B1, NSD2, TRMT10B, OGDH, ELP2, GPC6, STON1-GTF2A1L, PRPSAP2, SH3PXD2A, ZNF407, TPCN1, ZNF628, ACSL3, YPEL5, FRMD4B, SLC16A9, GNPDA2, FOSL2, JAKMIP2, XRCC6, LRRC47, HLA-DRB1, NCOR2, FBXO11, ENTPD4, COBLL1, SND1, WDR37, WNT5A, HNRNPM, SLC5A11, RPRD1A, GAK, MED31, CCDC32, MBD5, ATG14, PTPRT, APBA1, THSD7A, GRM8, AGO2, MNAT1, RIOX2, METTL2B, TRPM7, PPA2, ZMYM2, MAU2, SDC4, TRAM1, THADA, SNX27, R3HDM2, MCCC1, MFRP, EXOC4, CYP2R1, FN1, SYT6, MFN1, IFNAR2, ZBTB20, CHST8, FARS2, IFT88, SAMHD1, PLXNC1, EDEM1, SNED1, PAXBP1, ANXA4, ALOX5, PSIP1, NPIPB4, MERTK, LMF1, SESN3, PICALM, COMMD10, PCBP2, ZNF708, ZNF268, LSM14A, ACSL4, NCOA1, EPB42, RSAD2, JAK1, ARL15, B4GALT1, FAM111A, PHACTR2, KLHL8, ELL2, SCUBE3, FER1L5, KLHL7, SOX5, MGME1, PAXIP1, DGKG, ZC3HAV1, POLE, CACUL1, PDE4B, UBFD1, MICU1, TCERG1, SVIL, LRRTM4, PACS1, SNRNP70, TMEM163, BMPR1A, CD44, CLASP2, SMN2, GOLGA6L9, MED13L, PEG10, CGGBP1, TUB, ARL8A, ACSS2, TBC1D5, TMCC3, CDC14A, MSMO1, COL4A1, SMN1, PALLD, ITFG1, NKTR, PPIG, NRXN3, MARK3, PREP, ZBTB16, ISCA1, ZNF395, IHH, TMEM245, HRH1, MKLN1, ATP9B, IGF2BP2, OPA1, GAB2, MGAT5, ZNF438, POGZ, RBFOX1, PTPN23, PILRA, LPIN2, SECISBP2L, SLC14A2, MRPS22, GTF2IRD1, RAD51, DPP6, PPP3CB, MEMO1, DPH1, TRIM35, DCUN1D2, VKORC1L1, GALNT10, BLZF1, GBA2, ZNF710, TES, PUS10, RAD51B, KTN1, FBXL13, LSM2, SLC43A2, AATF, ELF2, MAPKBP1, PPP6R3, AKAP13, ETV6, FHL2, PSMF1, ZNF420, RNF212, NDUFS1, SYNRG, MYO15A, EPHA6, LYPLAL1, SKIL, SLC17A1, KLF12, RFX2, ARHGEF37, C17orf67, NEMF, ECHDC3, MON2, ESR1, TTC7A, MCMBP, SLC39A9, VPS37B, HDAC7, NACC2, HGSNAT, NSD3, CES1, CDH13, SLC37A3, TMEM161B, EXT1, SLC2A1, ST7L, UBE2D2, ZNF91, AKR1A1, RFTN1, AKAP8L, CPEB3, ARID1A, NCEH1, SPON1, LYPD1, NSMCE2, KCNQ1, NCOR1, SLC8A1, UVRAG, NAP1L4, SP4, GPATCH8, SMAP2, SYNE3, EFCAB14, CTNND1, OBSCN, ZNF280D, GPHN, PIK3R1, POLR1D, VTI1A, ANP32A, SCUBE1, GGCT, RAPGEF2, NCALD, ASTN2, TTLL5, CAMK1D, NFIX, EPS15L1, TJAP1, SPIN1, CPSF6, FXYD5, VPS35L, FCN1, LUZP2, SASH1, ASAP1, TIAM2, DENND2D, SHANK2, ZNF432, ESRRG, SGPP1, KIF1B, LRRFIP1, FBXL7, ICE1, HPCAL1, TTC8, MORF4L2, NHEJ1, RAB12, HIF1A, PCDH9, BLTP3B, SH3YL1, ANKH, CSNK2A1, SNX9, GNAI2, KLHL6, TVP23C-CDRT4, PHACTR1, RGS13, INVS, LUC7L2, WIPF2, DENR, PPARG, PTCHD1, C5orf15, ZNF44, RFFL, SAMD4A, WWOX, MORN1, CREBBP, TMEM176B, UBE2E1, NUDT9, FAM227B, CCDC73, HNRNPA2B1, MED13, PPP2CA, SYDE2, MAN1A1, THEM5, ME1, RNF24, PLEKHH2, EPHB1

Column: 41380_2019_370_MOESM3_ESM.xlsx-Validation_CFG_6_n_3590-Affy_Gene_Symbol
Genes (2233): RUNX3, IGF2BP3, RXRB, FKBP1A, HIGD1A, WDR7, CHKA, BMX, ZDHHC14, CREBBP, CREB1, RAP1GAP2, DSCAM, PSTK, MARCKSL1, CIZ1, CACNB1, MAPK11, DAOA, RCN2, DAD1, SEPHS1, GNAQ, SLC1A1, POLD1, CARHSP1, CSRP1, FOXJ2, IL1RN, ENKUR, GNG4, MRPL57, FKBP5, ADAM21, DONSON, TRIM58, HDAC6, LILRA5, DEAF1, JUN, BMP2K, RPL10, POR, NOB1, TIMM10, APLP2, RBM8A, DHX38, MAX, ABCA2, MRPS11, HERC6, C5orf24, IQCF1, ZFP91, LARP1B, H3-3B, EED, NFATC3, PDE4B, APOL3, PTPMT1, SH2D1B, CDK14, SETD4, ATG16L1, RHOF, HLA-DMA, FAM120A, SUMO3, ZMIZ2, IFIT3, RC3H2, BRD4, ATP6V0B, MRPS22, NIPBL, IFI27, DYRK1A, UPB1, NKTR, ZNF800, LACTB, PICALM, PIGM, RRP36, TBC1D30, CSTB, ADCYAP1R1, SLC5A3, ADSL, BRI3, ZNF814, FIGNL1, OTUD4, MTMR6, FANCD2, SPG11, ZFYVE21, AP2B1, GGA1, S1PR2, ANXA2, NR2C1, FGR, SF3B1, CTSD, PIWIL4, MED8, ATP5F1D, CNOT6L, AHNAK, VRK1, SON, RAB33A, SYNPO, PIK3C2G, ALPK1, GRIA1, SLC25A6, DNAH1, CEP15, AARS1, PSMD3, TMEM59, PA2G4, LMAN1, HTRA4, RPS23, SLC22A25, TIMM13, CDHR1, SH3GLB1, ZNF740, CBL, CRYL1, APOA1, SORBS3, MYL12A, PCBP2, DMAC2, PIK3R2, ZFC3H1, PLPBP, MYLIP, CADM4, HHIP, IRX1, RUFY2, EXOSC6, MRPL43, FLI1, ILF2, YIF1B, IFT43, PRDX2, SSX2IP, BCL2, NANS, ARL13B, LAPTM5, RAB18, PDCD6IP, GTF3C5, BOLA3, PDK2, KPNB1, PSMD10, TNPO1, PSD3, PHF3, RBM47, YPEL2, SPINT2, KDM4B, SRSF7, IL10, TFAP2E, HSF2, CHD6, RAB9B, DGUOK, CALCA, DTWD1, ATG12, PURA, KIF5C, RPRD1A, NABP2, ZNF91, ZNF684, NDFIP2, HAVCR2, C7orf25, CCNL2, GFOD1, C1orf21, TMEM132B, SCAMP2, PDIA6, PAPPA2, SERPINB8, PSMA7, FMO2, INO80, NR2C2, SLC25A38, CD93, DARS2, NBEA, ABHD12, HEBP1, SMIM3, DPEP2, MRPL44, SPON2, SLC35A2, VAMP1, CXCL5, UBE2D3, RALY, UBE2B, FBLN5, B4GAT1, NXPE1, P2RY2, MEI1, INPP5K, PDIA2, NXPH3, GNRH1, ZNF18, LY6G5C, ATP6V0A2, TMTC4, SETDB2, VMA12, PSMB7, MRPL35, MCM3AP, FAHD1, NTPCR, RASA3, UBE2H, GLCE, ALCAM, TAF1, TSPAN2, CA8, HOOK1, CLDN1, LRRC37B, SSH1, DYNC2LI1, VTI1A, CBFB, ST8SIA4, PPP2R1A, AAK1, MIGA1, LRRFIP1, PSD4, ULK4, MEF2C, PRDM9, KCNH7, LIN52, MTHFD1, ETS1, TAF9B, EIF5B, NDUFS8, SNRNP40, SLC25A44, NOP9, UTP25, RAB40B, ALDH1A1, NEK3, CFAP52, GLI3, PPID, PDHB, COMMD4, SPAG9, CDK6, KBTBD3, RPS5, PSMB5, MAFG, CZIB, MT1F, LNPEP, SSBP2, ZNF445, RNF216, KCNA5, THRB, HS3ST2, CDC42EP2, RETREG1, DPP8, SERPINB1, SLC1A6, PDZD11, BCAS2, GABRA2, MBD3, NONO, ASGR2, SLC25A51, BRWD1, DHRS7, CASP8, SPIN4, HLA-DRB1, CHCHD5, DTNBP1, ZIC1, PRPS1, MICAL2, PAPPA, SLC24A5, RFC3, SDHC, MAD1L1, CDC42BPA, ORMDL1, URI1, SANBR, NTRK3, QKI, AP2S1, ING5, PROX1, HMGA2, DAZAP2, MS4A7, CLCN1, ATXN10, EPSTI1, GEMIN8, DPP6, NDUFV2, KLK3, SRC, PPA2, ARHGEF7, AKR1C3, RAD51AP1, VTI1B, DDX6, PSMC3, RELN, TFAM, PLAAT3, ACTR3, ZAP70, SLC6A12, MPST, SFXN3, PTPN6, SPACA9, OARD1, NACC2, ZBED4, SLAMF8, TSEN15, SRRM2, TNFRSF17, CAMK1, LEMD2, IL2RB, MPV17, SHMT2, VWC2, GNAS, SEH1L, MYCN, DDX54, NCAN, UBE2V2, NDUFC2, CEBPA, API5, NPAS2, MYO1D, FAM199X, MOG, SUGT1, SLC17A9, MPC2, TMBIM6, POLR3H, AGA, ANKRD11, MAB21L2, ANGEL1, HMBOX1, IMPG2, STN1, TNFRSF21, PNP, TM9SF1, OSTF1, SDHB, FAM185A, EIF4E2, HOOK3, PPIE, DAGLA, EML4, SCD, ALG5, MT1X, NAF1, FCGRT, CASP9, NUP160, POP4, SFTPB, NTAN1, FLOT1, CDH6, RAC2, GTPBP1, TUBGCP5, DPP7, L1CAM, SIRT5, PGRMC1, GPSM2, TAF15, MEAF6, THADA, PIEZO1, ALDOB, RBM38, PGR, DDR2, GSTCD, ZNF565, ABTB1, CIRBP, MAL, GIGYF2, CD44, EEF1AKMT3, SLC35B3, ODF2, ELMO2, NPR3, ZBTB20, PDK1, GRM5, PDGFD, AKTIP, ZNF182, EMP1, PGAP6, HOPX, DMD, OLAH, ATP6V1E1, RGS4, FYRD1, WDR11, COX5B, UNC13B, NBR1, BUB3, TRAFD1, GKAP1, H2AZ2, SH3TC2, ABRAXAS2, LMAN2, VPS33B, KPNA6, GRM1, GNPTAB, ELOA, SMAD5, GRB10, ACSL5, SCO2, CIAPIN1, TMEM87A, JAKMIP3, ATP5MC2, SMIM13, LTB4R, S100B, SOCS2, ZDBF2, SECISBP2L, SMG8, PTGR3, AKR1C1, VAPA, FGFR3, CACNA1D, GATM, ATP6V0E1, SYT9, ROCK2, LAPTM4B, SLC35E2B, NVL, CD1A, DHX35, CD86, SLC38A6, POLR3E, TIMM22, POLA2, DYNC1H1, GPAA1, OCRL, GOSR2, NAAA, WWC1, RMC1, ANKFY1, IDH3A, STXBP6, EIF1B, GUCY1A2, CLMN, AVPI1, DEPTOR, TMEM165, RBM5, MGAT2, MAP4K4, PAX5, CEP70, XPNPEP1, AP1S2, SNTG1, NFATC2IP, TMEM62, SEC14L2, SBNO2, TSPAN15, CAGE1, USP31, PORCN, ZFPM1, ASB10, ABCC9, MLXIPL, OCA2, MYO6, DUS4L, FGFR1, RASSF4, HACD1, ERCC6L2, KDM6B, KIR3DL2, PEX6, MORF4L1, SMPD3, CLDN10, ALDH18A1, ZYG11B, TRPV2, ESD, CFAP119, IFT52, SPRYD7, BSPRY, AGO1, SPART, IFFO1, CDC40, ERLIN2, TTL, PARPBP, EI24, SRSF10, FN1, RABGAP1L, C1QC, MTMR11, FBXO3, MEGF9, GRM7, CALR, ATP6V1D, PRDX1, CPSF6, SF1, ACE, AVPR1A, DPYSL2, UBE2J1, EPB41L4B, FUT8, RANBP1, SDCCAG8, USP34, ENPP2, SOS2, CDC42EP3, LRTM1, TYSND1, ATF6B, TPRA1, NLGN3, GADD45B, TULP4, LAMTOR3, TNFRSF8, PXDC1, TOMM22, PLK4, CBLB, KCTD6, IL6ST, NOS1, BCOR, BLTP3B, GSDME, MT1H, CYP19A1, HADH, MYO9A, GPNMB, UPK2, HNRNPH1, PAX3, NEURL1, MLANA, ATP5PD, ZNF302, ERGIC3, NEDD8, CAMSAP2, RRAGC, NGDN, FOSL2, NDUFA10, PIK3R1, MTUS1, POLR1C, TUFM, COX6A1, MCM7, CACNA1H, GLRB, TRAPPC4, ADGRE1, LIN28B, HIRA, PTGR1, PITPNC1, ALPL, MYBL2, MAD2L1BP, ITGB1BP1, POLDIP2, PSEN1, CHD2, TOMM34, KLHL26, FXR1, CHURC1, PIM1, TRAF4, UBE3C, TGFBR3, SKI, HS2ST1, DOCK2, HOXB2, PAXIP1, MAOA, BCL2L14, RABGGTA, DUSP3, LYZ, METAP2, MR1, MAPK9, TMEM53, CD4, UQCC6, STXBP1, CMPK2, PPAT, ANKRD28, RPP40, DENND2C, MTURN, CYP2R1, ZNF511, IGH, KNTC1, TIMP4, KCNIP2, PPP1R11, TAF10, KDM5B, ASB4, RPE, RUFY3, ACTR1B, TDRD3, YBX3, GABBR1, CASTOR1, BICD1, FEZ2, UBE2F, CDC37L1, NKG7, KLHL14, DDHD1, KCNA2, ZFAND6, UBE2A, TIMM50, DNAJB1, FLT1, SOX4, NUB1, SMYD3, MAPK8, ATPAF1, ITPKB, CACNA1C, TMT1A, STX16, PDCL, TUBB1, SNCA, SSH2, SLC17A7, CEP126, IFNA6, CD160, ZNF397, GJB2, MINK1, BOP1, TBX21, TPMT, SUPV3L1, DNAJB12, NDUFC1, TOMM40L, TANC2, LIMK1, PAQR8, CTCF, DFFA, ERMP1, MRPL18, NOL12, VAV3, GSK3B, HEMGN, FAM161B, ADRB1, SH3BP1, SYNE2, TSPAN4, CCND2, TMEM41A, COG1, ADARB1, KCTD10, CD1D, HEATR3, USP7, TBC1D15, TM2D2, PABIR3, NMT1, EIF3M, HLA-B, RNF213, ZNF747, NCOA6, RPS15, HTRA2, PPP3CC, ITPRIPL2, NMNAT1, PTPRD, FBXO9, ETNK1, HOXB1, ZNF512, CAPN3, ZNF589, C1orf162, B3GNT2, TOR1B, HDLBP, UBE3A, LYST, CSNK2A1, LEPROTL1, RPL36, RAD50, SPCS2, PRIM2, DMXL2, TFPT, PI16, ATP6V0C, IL12RB1, ATP9B, RPS9, OCIAD2, YME1L1, NIPSNAP3B, HBB, RABL6, SCAMP1, SLC1A3, TRIM41, CNBP, ZNF655, SLC25A36, NBN, KHDRBS1, JRK, PEX1, MRPS26, ARF3, PEG3, TLR4, DNAJC13, GLCCI1, ZNF599, MT-CO3, PRDM4, POLR2C, LILRA4, HRAS, PSMB8, AP3D1, CHMP1A, DCTN5, CEACAM21, STARD10, CDON, MFNG, PPP2R5E, KRT79, PRUNE1, CACUL1, TMEM116, NKD1, PPM1F, FAR1, CFAP20, AHCY, MRPL55, HSPA4, ADA, TLE4, BARD1, UQCRC1, TNFRSF14, PPP2R5C, FAM171B, TRADD, SLC8A1, ZBTB38, AK8, SUSD4, FLACC1, THBS2, DSTN, GSN, CD244, ZNF24, COX8A, RETSAT, FBL, ADI1, XTBD1, COL3A1, TMEM219, UQCC1, NFX1, PDHA1, APLN, PDE2A, POLR2D, RBP1, NIN, CCDC47, TNRC6B, NDUFAF1, AKR7A2, MOBP, PDGFB, OXA1L, PPP1R7, PSMB3, GPATCH8, NR4A2, SWSAP1, IGF2R, RABEPK, SGCD, IGFBP7, PTPN2, VPS13D, CAP2, RPS2, TRIM36, GAS2L1, PYHIN1, WDFY1, AIG1, PSMB2, JRKL, HSPA8, SCAF11, TM9SF4, SMAD9, FOXO3, LACTB2, CALHM2, GAL, DGLUCY, NDUFB9, CPNE4, ODAD4, TSPO, SCN2B, ZMYM2, NR3C2, ANAPC7, RAB11FIP1, MMP2, SLC25A12, USP47, SMARCE1, TTC38, OSBPL8, ABHD17B, EHMT1, PRR3, LPCAT1, MED9, RBM39, TBC1D10A, IDH3B, G3BP1, PER1, TTC7A, TMOD2, MRPS14, NUCLEOLIN, ATP2B2, LTBP1, ARHGAP35, ORMDL2, CAMKK2, TTF2, TAGAP, TTLL1, ENDOD1, DRG2, ARIH2, KIAA0930, TRAPPC10, TMUB2, GAS7, MMAA, EIF2AK3, PTGES, GRK2, P2RX4, CYB5D1, SFT2D3, HSPA12A, ZNF510, RTN4, PIGH, PABIR1, ETHE1, PSMD6, APRT, HLA-DOB, BIVM, CANX, FUBP1, SEC23IP, LPAR2, VPS37A, DNAAF9, BRD1, ABCC11, SYNGR2, SQLE, MTMR1, NEK1, DTD2, DOCK7, TSFM, SURF1, SLC22A17, AQP4, TULP3, SALL3, ZNF793, GAL3ST4, ZBTB33, CNKSR2, PARVB, SPEN, ELK1, UGT8, WSB2, RAB6A, AKR1B1, BCKDHB, CYP2E1, DCUN1D4, SPATS2L, PIK3CA, CCN1, SDHAF3, YIF1A, SLFN13, RBBP4, RPS6KA2, SFRP1, SKAP2, ARK2N, DHFR, FGF14, EMC4, DOK2, GNG3, SLC43A3, PDE5A, ATP5IF1, DNAJC14, TMEM205, EGFL7, UCP2, CHEK2, FOS, CDKN2C, PSMG4, ASPH, BABAM2, HNRNPDL, E2F3, CFAP184, NDRG2, PPM1L, MTFR1L, YRDC, CYBB, VPS13C, LFNG, RFC5, IRF9, PCDHB14, HTR4, GADD45GIP1, EHBP1, NUDT1, CYB561D2, FBXL15, DALRD3, WTAP, NCBP1, ASCL2, APAF1, FXYD5, GSTP1, FAABTP, FAM186A, LDB3, PSPC1, SAMD9L, CLEC7A, BNIP1, ACSL6, SLC45A3, NSD3, CACNA1E, BARHL1, SIRAL1, TNS1, PPIH, SPCS1, CD180, USP42, RPL5, RSAD1, CPM, NECAB3, TP53, SNU13, ACTR1A, SLC39A13, SMG1, SERPING1, SFXN4, CNOT2, SLC1A7, PTK2, SCRG1, ZNF688, ATP9A, RAB28, PHYKPL, NUBP1, TRA2B, KRT32, VHL, NDUFB4, CFDP1, PARD6B, BTBD7, DLL3, SLC35A4, RARS1, METTL5, COMT, RBM4, AMZ2, DUSP8, SAP18, RNF141, ARRB1, AUTS2, ATP13A5, CLIC3, NDUFA12, CD247, JAM3, IFI44, FCAR, ALDH16A1, GOPC, PGAP1, VIRMA, YES1, AKAP5, TRIM47, LAIR2, ARFGEF3, AGO2, UBE2Q1, ZNF460, SLC9D1, INSIG1, ATP8B4, NTRK2, ARPC5L, GBF1, MLLT11, CD38, CDC14B, AGBL1, ERI1, MIA3, RTN4IP1, HAUS2, APOO, CYP4B1, MTX1, MCMBP, PAFAH1B1, M6PR, NOX1, DDX18, GUCY1A1, NOPCHAP1, TMEM39A, CLU, ARHGEF12, RUFY1, MAP1A, EZR, FASTKD4, PLCG2, STK38, SREK1, AKIRIN2, ZNF691, CNOT9, RALGAPA1, IFITM3, HDAC3, PGAP2, IGF1, CYTH4, CD59, NRF1, POU2F2, SZRD1, GTPBP8, PTTG1, TPH1, TEX264, SLC25A28, UBE2E2, PTGDR, RABAC1, FCHO1, SAV1, GSTM4, STMN1, HSH2D, WNK1, DUSP1, CD209, STX11, MRPL4, PREP, STAU2, RAB8A, RASSF1, LCTL, EFHD2, EEF1A1, VIL1, SLC4A7, VRK3, UNC5CL, HASPIN, ANKRD50, USP39, DMGDH, OVOL2, TSR2, PRKCB, SNX2, DYNC1I2, PLAGL2, TIPRL, ZNF519, LDHA, CSAD, TYMS, ACP1, FUT6, MRPS9, TRIM48, LSM10, ALDH3A2, CDIP1, EPC1, AIMP2, TRIB2, SRA1, PCDHB4, MGST1, TOM1, STAM2, TTC21B, CLIP4, SCUBE1, WDR83, STX12, MPDU1, TFAP2D, ANXA9, POLR3K, ZFP36L1, TMEM33, TRMT5, CREBL2, SUMO1, ATP11A, PAK6, KLRD1, CPEB3, CTSH, ZNF721, SRPRB, DIS3, LAMP2, PNOC, MDH2, H3-4, CD55, RCHY1, STK4, RNH1, ADAP2, NKX2-2, LST1, ZNF689, LSM2, TSC22D3, MMUT, PBRM1, HNRNPA0, TFEC, STK25, JAG1, PPP1R14D, SLC27A3, PBX1, RAD17, HCRT, TMEM50B, RUSF1, RPL7, MAP3K1, CEP170, SIX6, AASDH, SLC2A4RG, CTCFL, GAD2, PRDX5, ADAMTS6, ZNF396, NFS1, RAC1, TMEM176A, DZIP3, N4BP2L1, CCL4, PATZ1, SNN, RNF208, CRELD2, GNAI1, C9orf72, ARSB, LZTS2, CYP11A1, STAMBP, UTP11, MBP, CDK8, ANGEL2, MYNN, SARAF, LILRB1, NDUFA13, TDP1, TGFBR1, PRR5L, TNF, ENTPD6, SLC16A7, FERMT3, ERBB4, FOXK2, PDK3, PARL, CARD16, GZMB, KLF10, PREPL, SRGAP2, SPTLC2, ATM, H2BC17, SEMA3A, ADGRL3, DERL1, RUVBL1, WASL, NDUFB6, TXN2, CSMD1, RNASEH2B, CUTA, RPP14, TEPSIN, MSL3, ERLEC1, AKAP13, SCCPDH, ZBTB2, HABP4, PHF19, ING1, ME2, ZCCHC12, AK9, SHISA5, PCCA, WDR48, RRBP1, PCBD1, BAK1, PCID2, MAST2, APMAP, GBA2, MRTFA, ANKMY1, GAB3, SREBF2, ATOX1, MEX3D, TIPARP, DRD1, SNRPN, LRRC59, PPP1R1B, UQCR10, CITED2, KDM3B, KCTD15, ITGA7, ATP6V0E2, KCNAB2, KIF21A, DLG5, SLC6A20, AGRN, CPAP, THAP2, DCAF10, ZC3H12A, SLC15A1, PSMA1, RBM43, ARHGEF10, MACROH2A1, TMEM80, SH3TC1, PDGFA, MINDY1, ARHGEF25, CD84, CHD9, AK2, DRAM1, SOX6, STING1, ARNT, PKN3, PSMC4, ZXDA, POLR3C, PPIF, PPCDC, ESRRG, GPRIN3, C16orf46, TSPAN32, VPS13B, CDADC1, PDE6D, VCPIP1, WWP2, MED21, EPHB4, BTD, CLTB, ATP11B, PRRG1, UBAC1, GUCY1B1, B2M, NF2, LYAR, BLK, CABIN1, KRAS, DRG1, FOXO4, NPEPPS, SESTD1, MTHFD2, ATP2C1, SYPL1, CXCR6, ECHS1, BOC, GDPD5, CARD14, FAM162A, B3GALT6, SMUG1, FGFRL1, LARS1, CSRP2, DKKL1, ADGRG1, GEMIN2, NAP1L2, AOAH, GLIPR2, IBA57, ZFP90, ATP2A1, MT2A, CDC5L, FKBP15, HEY2, ATP5MC1, PHF20L1, PITRM1, STARD4, SLC25A27, CENPL, FNDC3B, BEX4, LIPA, NCDN, LTO1, ERI3, FXYD4, VPS35L, INTS7, F2RL1, PHC2, KIR3DS1, ZNF594, SERAC1, FASLG, AP5M1, PIK3C2A, PLPP5, CCNT1, SPG7, FAAP20, PLP2, TINF2, ACACA, RTCB, MYLK, PDPR, RTL5, CYP2C8, VPS13A, TUBB, MAP2, YY1, PCDH17, CD81, KAT6A, GAPDH, B9D2, NIPA1, CASP1, SLC25A43, FDFT1, CDC42, INTS10, CACNB2, RREB1, TNFAIP1, CDK12, PTPN11, BDNF, CLYBL, PTEN, HLA-F, MED1, USP40, CENPB, BMPR2, ERMN, NADK, BAP1, MED10, ST3GAL2, HNRNPLL, DDIT3, PIAS2, CD2, MRPL1, LSM4, NDUFB7, ASCC1, AKAP14, MTERF2, SASH3, DUSP14, C19orf53, ARSD, PELI1, WDR91, MYCT1, IFT172, PLXNA4, ZNF180, GRHPR, UHMK1, DDOST, DLGAP2, RTTN, PHACTR1, DHRSX, PPIG, SURF4, FBXW2, SUCLG1, NIT2, ARPC5, HOXA11, NIPSNAP1, PPP2CB, SMAD3, USE1, WDR41, CDKN1C, SLC15A2, SRP54, CUX1, YLPM1, YIPF1, DUSP10, NSF, SERPINA1, TPI1, PLEKHB1, GFM1, GH2, ADO, SH3BGRL, XIAP, INSM1, TYW3, TIPE1, NSMF, ZCRB1, ENPP4, EXTL2, PAWR, AZI2, DMRT2, LAIR1, CLN8, SLC44A1, HEXA, CMTM3, FKBP9, DNM3, METTL22, TACSTD2, UROS, THBS1, PTCD3, TMEM98, DLG4, PSMA5, SLC35D2, MAPK6, MT-CO2, PITPNM3, FANCF, SLC6A6, RARS2, KALRN, EZH1, CD40, YAF2, YWHAZ, FXN, TMEM225B, FER, NLGN2, RPS11, PPP2R1B, POLR2I, TMEM63A, STYXL1, CA12, SOWAHC, AFF4, ASAH1, SMCO4, TEX15, PLIN2, ATP2A2, PDIA3, SMARCA4, ZNF365, TGFB1, CAPN10, LRCH4, MAPDA, ZSWIM3, CCDC7, SPINT1, TTN, SMC3, HIVEP1, CACNB4, LGALS8, SF3B5, CSPP1, GLMP, SENP7, GPM6A, PCDHB6, RNF31, PIAS3, GNL3L, RIOX2, MTFR2, KLF12, PSME4, ZCCHC24, PPP1R2, SRD5A3, S1PR4, ARHGAP25, ING4, SRD5A1, CCDC90B, OBI1, GNS, ADAMTS8, NUCKS1, IFI30, ALKBH6, TRAK1, ISM2, FUS, C1orf53, NEDD9, LGALS1, ZNF431, TOR4A, XRN1, CA1, FCMR, ITPA, NAGA, IPO4, RASGRF1, TSC2, DHX9, TCTN3, CLTA, DNAJC24, MAP4, ADA2, NPC1, ICE2, TNFSF8, NF1, TNN, ALOX5, CCL5, KDM4C, RPAIN, ATR, BPNT2, CLEC10A, TMEM177, GABRA5, NRBP2, SLC25A3, ZNF79, ANKRD16, DR1, TRIM38, PLPP1, PIGP, PLCB1, DHPS, SAT2, SCP2, OPA3, MASP1, PPP1R9A, TPP1, CRYM, EIF1, ELF4, EIF2B3, DPM3, TMC8, ADAM22, MOCS1, NDUFS3, PAOX, TAF1C, KCNJ11, TMEM160, SNAPC5, LPAR1, MYADM, CNOT3, NCAM1, ATP2A3, HMGN4, BBC3, LYRM9, CYP11B1, DERL2, NSMCE4A, ANKRD10, KRTCAP2, LMNA, SLC25A37, FKTN, KCTD13, MSI2, RALGAPB, RNPC3, KMT2E, JAK1, HLA-G, ANK2, S100A10, TSTD1, KAT5, TRAPPC12, DNAJC19, NDFIP1, PDCD11, MTERF1, AKR1A1, TMEM132D, NUS1, PTAFR, PLCL2, FNDC3A, DDX17, CTSC, MAP1S, PSRC1, CBR4, PEA15, EVI5, TERF2, KIF9, CLEC4C, TFPI, ALMS1, WSCD2, SEZ6L2, MAN2B2, CBX4, CNOT7, DDX56, NGLY1, ZNF254, EHD4, DNAJB5, RPUSD3, TMEM268, MRPS7, COA8, SETD3, KYNU, GABRB3, QTMAN, ARHGEF1, COLQ, VPS35, NECTIN2, ZNF490, HCCS, DAB2, FBXO32, IFT25, BCAP29, C1orf56, RUBCN, LONP1, DLC1, RPS16, SMCR8, ATP5MC3, COA3, PROZ, MAU2, IFIT2, IL18, PSME1, IFT38, HLA-DQB1, SHISA9, PRKAB1, DRD2, PIK3R5, INPP5F, MPI, P2RX7, EIF3K, ACTR3B, TCL1A, PRELID3B, YWHAQ, DPP3, SRGAP1, NASP, ATF6, PRDM15, SYNE1, ADRB2, PHLDA1, FH, C11orf21, PCDH7, PRSS23, LEPR, GTPBP2, PPP1R14A, KLRC3, KCNJ16, NCOA2, DENND10, LYSMD3, VAMP5, ZDHHC21, MRPS18B, RNF157, GYG1, OASL, MICAL3, ATP6V1F, MRPS17, CS, NSD1, MOSMO, NDUFA7, SLFNL1, CTTN, FUCA1, MRPS31, SLMAP, NCKAP1, MIER3, RHBDD1, IGF2BP2, KHDC4, COMMD1, MRPS30, RASGRP2, CCL19, PLXNB3, RNF181, RIF1, TACC1, PALLD, SAP30L, HIBCH, LCORL, POLD3, SELE, SEC13, PLEKHF1, EMC7, SSBP1, HLA-DRA, PSMB9, CRK, CARS2, RELL2, ARFGAP2, SNX3, TATDN2, ENY2, FAM193B, FARS2, MAP2K5, RHOT2, SRSF2, LRP8, HIGD2A, PHACTR4, ZXDB, ZNF223, CADM1, MED13, TMEFF2, CYP2B6, INVS, LAMC2, HMOX1, HTATIP2, UBIAD1, SEC61G, TPK1, TMX2, CDC42SE1, EIF3I, WHR1, CHTF8, NDUFS2, SERINC3, EFCAB14, THBD, EIF2B5, NFIX, OGT, DDB2, AADAT, BCO2, DLGAP4, BRWD3, VAMP3, APP, ZMYM6, HGF, ZNHIT1, NCEH1, RORA, ZNF713, SERPINF1, MMRN1, NUDT12, MRPL27, FASTKD2, TAP2, ZNF148, EIF6, KDELR3, LILRA2, NAGK, VTA1, MRPL21, FRYL, TSPYL2, DMAP1, AVEN, UTP4, PTGS1, CYP4V2, GK, FSCN1, RBM6, ALS2, SLC6A15, PMF1, SLC25A40, NSDHL, COPZ1, PSMB10, SIGMAR1, ITPR2, PPAN, PEX11B, NUP62, TCF4, PRKCI, SPN, CACNA2D2, BTG3, FARP2, PPP1R12B, FOXN4, INTS9, ZNF197, SNRPA, TBC1D24, SRI, IFI35, MAN2A1, OCIAD1, ZNF331, ZEB1, DLGAP1, DGKQ, MYH3, GNLY, TRIP6, H2AJ, LCP2, NXPE3, CCDC61, ZNF174, CD33, DHCR24, TBL1X, NXT1, TAPBP, BRPF3, CALML4, OTUB1, GFRA2, STT3A, NCR3, SGCB, REV1, TBCB, HRH3, ULK2, ZDHHC16, FHL1, ATP1B1, TMEM45B, ZSCAN18, HECTD1, TAOK1, SLC26A8, DDX46, EGF, GTF2A2, EPHB1, CNTRL, HTR6, BLTP2, WDR33, HFE, INIP, ADAM8, PAM, ITFG1, RNASE3, BLVRA, BIN1, ADRA2B, EFS, AGTRAP, CD47, SCO1, DGAT2, KATNAL1, RPL22L1, XPR1, TRIM37, CAMK2G, STK16, CAPRIN1, BCAN, TREX1, VPS26B, PTP4A2, CSPG5, TFCP2L1, CUL2, OR2L13, CLDND1, FOSB, TPGS2, COQ3, CARNS1, NR3C1, IL1A, PTGDS, SFT2D1, TIMP1, PDCD5, ANAPC11, RBM33, PRR5, POGK, ZNF597, TP53BP1, AADAC, DENND6B, IFNGR2, EXTL1, IRAK3, ABCB1, WRAP73, SAMD3, GNG13, HNRNPD, CBFA2T2, OAS1, ITGA4, NEK11, TRPC4AP, MGAT4B, SH3BP2, STAT3, DOP1A, ASB14, PKN2, DICER1, ZBTB7A, CTSZ, CAMK2B, BDH1, MS4A4A, MRPS5, PMVK, DAGLB, OAS2, ANKS1B, MTM1, C8orf33, ENTPD1, ADHFE1, DYNLRB1, ATAD2, ALG14, NDST2, TEX30, NCSTN, UTY, SYK, PEX10, GRPEL1, FNDC5, PAFAH2, ERCC1, NUDT16, PDZD8, SH3GL2, EIF4EBP2, SEC22B, PRF1, IGSF1, DHX30, DTHD1, TRIM62, TMEM179B, UFSP2, HTR2A, NAB1, MED24, ELOVL6, LDAH, SERPINB6, EDRF1, UBN1, ISG20, GPR22, C17orf75, GALNT2, ANO9, PSME3, CX3CR1, GET3, RCN1, SLC35B1, DDX31, IGF1R, CREM
